Gene lists read by software from the paper's tables and supplementary files (Rummagene). Names were converted to human gene symbols, whatever the organism studied; row order is not kept.

Genes (42): CBX7, HNRNPH1, CRYAA, FOXO1, RBPMS, NR4A1, SMAD4, RAI14, WASL, CRY2, RPS6KA1, SORBS3, CRY1, MRTFA, SMAD3, FOXO3, MYB, DAZAP1, TGS1, RPS6KA3, STAT1, NFATC4, STAT5A, PTTG1, SMC4, NCOA1, NR3C1, HSF1, PIP5K1C, SREBF2, ETV6, SMAD2, MAGEA11, BCL6, POU5F1, ETS2, SMAD1, EGFR, PPP1R9B, FGFR1, ERG, TPX2
Column: ijms-20-01194.nxml--Gene
Caption: identified 44 proteins that appear mainly in the nucleus, but also in other locations (**Table 2**)  Cancer-induced changes in gene expression of nuclear ERK substrates that are localized in the nucleus and other organelles. Listed are direct ERK substrates localized in the nucleus as well as in at least one additional organelle. The data bases and calculations are similar to ones presented in Table 1. The additional localization of each of the substrates as appear in UniProt and the Human Protein Atlas is indicated as well. * The protein PRRC2A that appears in the nucleus, cytosol, and plasma membrane does not exist in TCGA Pan-Cancer Dataset, therefore we did not refer to its expression in tumor and normal tissuesTumorNR4A1CBX7CRYAAERGRBPMSFOXO1CRY2NR3C1AIM1EGFRETS2NCOA1FGFR1RPS6KA3SMAD4STAT5ASORBS3FOXO3BCL6CRY1SREBF2WASLSMAD3SMAD2SMAD1RPS6KA1PIP5K1CMKL1RAI14NFATC4TGS1HNRNPH1ETV6STAT1PPP1R9BDAZAP1POU5F1HSF1MYBSMC4MAGEA11PTTG1TPX2*PRRC2A

Paper: PMC6429060
